Gene lists read by software from the paper's tables and supplementary files (Rummagene). Names were converted to human gene symbols, whatever the organism studied; row order is not kept.

Genes (10): RPS15, RPS16, RPS17, RPS19, RPS20, RPS21, RPS23, RPS24, RPS26, RPS5
Column: cb5c00475_si_001.pdf-0-S4

Paper: PMC12455566
